Source: Rummagene, which extracts columns of genes from supplementary tables. Genes are given as human symbols even where the study used another organism, and not in the table's order.

Genes (6): TLR9, TLR7, TLR4, TLR8, TLR5, TLR3
Column: microorganisms-10-01613.nxml--TLRs
Caption: a worsening of tissue injury and ultimately to chronic inflammation in IBD [86] (see **Table 5**)  Role of TLRs in IBD. (Adapted from Lu et al., 2018 [83])TLR1/2TLR2/6Dampens down the immune response [91]TLR3TLR4Has a defensive role [96]TLR5TLR7TLR8TLR9

Paper: PMC9415405
